Paper: PMC5453322
Source: Rummagene, which extracts columns of genes from supplementary tables. Genes are given as human symbols even where the study used another organism, and not in the table's order.

Column: supp_gr.212696.116_Supplemental_Table_S1.xlsx-Primers-Primers_for_PCR
Caption: Supplemental Material
Genes (86): ABI1, ADD3, APLP2, ARFGAP2, ARHGAP17, ATP5F1C, CA12, CAST, CCDC57, CD46, CD99L2, CLSTN1, CSNK1G3, CTNND1, DLG1, ENAH, ESRP1, ESRP2, ESYT2, EVI5L, EXOC1, EXOC7, FAT1, FGFR1, FGFR1OP2, FLNB, FNIP1, GSE1, HPS4, HYCC1, KIF13A, LAS1L, LRRC14, LRRFIP2, LSM14B, MADD, MAP1LC3B, MAP3K7, MBNL1, MBNL2, MINK1, MLPH, MPRIP, MYOF, NBEAL2, NEDD4L, NFIB, NFYA, NHSL1, NUMA1, NUMB, PBRM1, PCYT2, PDGFA, PHLDB1, PLEKHA1, PLOD2, PPP3CB, RAB11FIP3, RAI14, RALGPS2, RBFOX2, RBM47, ROBO1, RUBCN, SEC31A, SLK, SLMAP, SMARCC2, SNX14, SPAG9, SPTAN1, SQSTM1, ST7, STX2, SULF2, TBC1D23, TCF7L2, TPM1, TSC2, TTC7A, USO1, USP8, WDFY3, YAP1, ZDHHC7

Column: supp_gr.212696.116_Supplemental_Table_S4.xlsx-81_ASEs-Gene_name
Caption: Supplemental Material
Genes (78): ABI1, ADD3, APLP2, ARFGAP2, ARHGAP17, ATP5F1C, CA12, CAST, CCDC57, CD46, CD99L2, CLSTN1, CSNK1G3, CTNND1, DLG1, ENAH, ESYT2, EVI5L, EXOC1, EXOC7, FAT1, FGFR1, FGFR1OP2, FLNB, FNIP1, GSE1, HPS4, HYCC1, KIF13A, LAS1L, LRRC14, LRRFIP2, LSM14B, MADD, MAP3K7, MBNL1, MINK1, MLPH, MPRIP, MYOF, NBEAL2, NEDD4L, NFIB, NFYA, NHSL1, NUMA1, NUMB, PBRM1, PCYT2, PDGFA, PHLDB1, PLEKHA1, PLOD2, PPP3CB, RAB11FIP3, RAI14, RALGPS2, ROBO1, SEC31A, SLK, SLMAP, SMARCC2, SNX14, SPAG9, SPTAN1, ST7, STX2, SULF2, TBC1D23, TCF7L2, TPM1, TSC2, TTC7A, USO1, USP8, WDFY3, YAP1, ZDHHC7

Column: supp_gr.212696.116_Supplemental_Table_S4.xlsx-Mapping-Gene
Caption: Supplemental Material
Genes (79): ABI1, ADD3, APLP2, ARFGAP2, ARHGAP17, ATP5F1C, CA12, CAST, CCDC57, CD46, CD99L2, CLSTN1, CSNK1G3, CTNND1, DLG1, ENAH, ESYT2, EVI5L, EXOC1, EXOC7, FAT1, FGFR1, FGFR1OP2, FLNB, FNIP1, GSE1, HPS4, HYCC1, KIF13A, LAS1L, LRRC14, LRRFIP2, LSM14B, MADD, MAP3K7, MBNL1, MINK1, MLPH, MPRIP, MYOF, NBEAL2, NEDD4L, NFIB, NFYA, NHSL1, NUMA1, NUMB, PBRM1, PCYT2, PDGFA, PHLDB1, PLEKHA1, PLOD2, PPP3CB, RAB11FIP3, RAI14, RALGPS2, ROBO1, RUBCN, SEC31A, SLK, SLMAP, SMARCC2, SNX14, SPAG9, SPTAN1, ST7, STX2, SULF2, TBC1D23, TCF7L2, TPM1, TSC2, TTC7A, USO1, USP8, WDFY3, YAP1, ZDHHC7

Column: supp_gr.212696.116_Supplemental_Table_S4.xlsx-Protein-Protein_Network-Reduced_Network
Caption: Supplemental Material
Genes (158): ABI1, ACTL6A, ADD3, AGO1, AMOT, APBB1, APLP2, APP, ARHGAP17, ARID1A, ARRB1, ARRB2, ATF2, ATF7IP, ATG5, ATP5F1C, ATXN1, BAIAP2, BECN1, BTRC, CD247, CDC5L, CDH1, CDK6, CDKL3, CEP63, CLSTN1, CRK, CRKL, CSNK2A1, CTNNB1, DAXX, DLG1, EGFR, ENAH, ESR1, ESR2, ESYT2, ETS1, EVI5L, EXOC1, EXOC4, EXOC7, FGFR1, FGFR1OP2, FLNA, FLNB, FNIP1, GABARAP, GABARAPL1, GABARAPL2, GOLGA2, GRB2, GSE1, HDAC1, HDAC2, HPS4, HSP90AB1, HSPA8, HSPB1, IKBKE, IKBKG, KIF13A, KXD1, LAS1L, LCK, LRRFIP2, MADD, MAP1LC3A, MAP1LC3B, MAP3K3, MAP3K7, MAPK6, MAPK8, MBNL1, MCM7, MED28, MINK1, MLH1, MOB4, MPRIP, MYC, MYOF, NCK1, NEDD4L, NF2, NFKB1, NFYA, NHERF1, NUMA1, NUMB, PBRM1, PCYT2, PDCD10, PDGFA, PIK3R1, PIK3R3, PKM, PLCG1, PLEKHA1, PLOD2, PPP1CA, PPP3CB, PSEN1, PTPN13, PYHIN1, RAB11FIP3, RAC1, RACGAP1, RAI14, RALGPS2, RAPGEF2, RASSF3, RIPK3, ROBO1, RUBCN, RUVBL2, SAV1, SCHIP1, SEC31A, SETDB1, SIKE1, SLK, SMARCA4, SNAPIN, SNW1, SOS1, SPAG9, STAT3, STK24, STK25, STK3, STK4, STRIP1, STRN, STRN3, TAB1, TAB2, TCF7L2, TNNT1, TPM1, TSC2, TTC7A, UBC, USP8, VCAM1, WDFY3, WNK1, XRCC6, YES1, YWHAB, YWHAE, YWHAG, YWHAH, YWHAQ, YWHAZ, ZNF512B, ZRANB1

Column: supp_gr.212696.116_Supplemental_Table_S4.xlsx-Protein-Protein_Network-Unnamed_1
Caption: Supplemental Material
Genes (129): ACTL6A, AGO1, AKTIP, AMOT, APBB1, APLP2, APP, ARID1A, ARID2, ARRB1, ARRB2, ATF2, ATF7IP, ATG5, ATXN1, BAIAP2, BECN1, BTRC, CBX6, CD247, CDC5L, CDH1, CDK6, CDKL3, CEP63, CHMP2B, CRK, CRKL, CSNK2A1, CTNNB1, DAXX, DISC1, DPP3, E2F3, EGFR, ESR1, ESR2, ESYT2, ETS1, EXOC4, FGFR1, FLNA, FLNB, GABARAP, GABARAPL1, GABARAPL2, GOLGA2, GRB2, GSE1, HDAC1, HDAC2, HSP90AB1, HSPA8, HSPB1, IKBKE, IKBKG, KXD1, LCK, MAP1LC3A, MAP1LC3B, MAP3K3, MAP3K7, MAPK6, MAPK8, MCM7, MED28, MLH1, MOB4, MPRIP, MYC, NCK1, NF2, NFKB1, NHERF1, NUDT18, PDCD10, PDGFA, PIK3R1, PIK3R3, PKM, PLCG1, PPP1CA, PSEN1, PTPN13, PYHIN1, RAC1, RACGAP1, RALBP1, RAPGEF2, RASSF3, RIPK3, ROBO1, RUVBL2, SAV1, SCHIP1, SETDB1, SIKE1, SLK, SMARCA4, SMARCD1, SNAPIN, SNW1, SOS1, SPAG9, SPTA1, STAT3, STK24, STK25, STK3, STK4, STRIP1, STRN, STRN3, TAB1, TAB2, TNNT1, UBC, VCAM1, WNK1, XRCC6, YES1, YWHAB, YWHAE, YWHAG, YWHAH, YWHAQ, YWHAZ, ZNF512B, ZRANB1

Column: supp_gr.212696.116_Supplemental_Table_S4.xlsx-Protein-Protein_Network-Unnamed_4
Caption: Supplemental Material
Genes (169): ABI1, ACTL6A, ADD3, AGO1, AKTIP, AMOT, APBB1, APLP2, APP, ARHGAP17, ARID1A, ARID2, ARRB1, ARRB2, ATF2, ATF7IP, ATG5, ATP5F1C, ATXN1, BAIAP2, BECN1, BTRC, CBX6, CD247, CDC5L, CDH1, CDK6, CDKL3, CEP63, CHMP2B, CLSTN1, CRK, CRKL, CSNK2A1, CTNNB1, DAXX, DISC1, DLG1, DPP3, E2F3, EGFR, ENAH, ESR1, ESR2, ESYT2, ETS1, EVI5L, EXOC1, EXOC4, EXOC7, FGFR1, FGFR1OP2, FLNA, FLNB, FNIP1, GABARAP, GABARAPL1, GABARAPL2, GOLGA2, GRB2, GSE1, HDAC1, HDAC2, HPS4, HSP90AB1, HSPA8, HSPB1, IKBKE, IKBKG, KIF13A, KXD1, LAS1L, LCK, LRRFIP2, MADD, MAP1LC3A, MAP1LC3B, MAP3K3, MAP3K7, MAPK6, MAPK8, MBNL1, MCM7, MED28, MINK1, MLH1, MOB4, MPRIP, MYC, MYOF, NCK1, NEDD4L, NF2, NFKB1, NFYA, NHERF1, NUDT18, NUMA1, NUMB, PBRM1, PCYT2, PDCD10, PDGFA, PIK3R1, PIK3R3, PKM, PLCG1, PLEKHA1, PLOD2, PPP1CA, PPP3CB, PSEN1, PTPN13, PYHIN1, RAB11FIP3, RAC1, RACGAP1, RAI14, RALBP1, RALGPS2, RAPGEF2, RASSF3, RIPK3, ROBO1, RUBCN, RUVBL2, SAV1, SCHIP1, SEC31A, SETDB1, SIKE1, SLK, SMARCA4, SMARCD1, SNAPIN, SNW1, SOS1, SPAG9, SPTA1, STAT3, STK24, STK25, STK3, STK4, STRIP1, STRN, STRN3, TAB1, TAB2, TCF7L2, TNNT1, TPM1, TSC2, TTC7A, UBC, USP8, VCAM1, WDFY3, WNK1, XRCC6, YES1, YWHAB, YWHAE, YWHAG, YWHAH, YWHAQ, YWHAZ, ZNF512B, ZRANB1
